Paper: PMC7801667
Gene lists read by software from the paper's tables and supplementary files (Rummagene). Names were converted to human gene symbols, whatever the organism studied; row order is not kept.

Column: 41467_2020_20171_MOESM4_ESM.xlsx-Figure_5d_Suppl_Fig_9a-Figure_5d_and_supplementary_Fig_9a_Differentially_expressed_genes_DEGs_between_immune-ITH_high_versus_low_tumours
Genes (1658): UGT1A10 KTN1 FGD5 FAM133A PAGE1 ANKRD27 SARAF DDHD1 FAM227B RTP3 NUGGC CDK19 DCTN1 GAGE1 C8orf58 PPARGC1B GFOD2 ARL1 TUBB2B RACGAP1 TM7SF3 TRIM22 DRD1 RBP5 FOXP4 DOK5 GABRA3 MMACHC SERPINC1 GIN1 PRKCH GALNT15 UBA7 HSF2 PSMB7 CD2AP RRAGC MEI4 MRPL42 PTGES3 TRIM54 KIF13A C6orf120 CORIN BMI1 DDOST SLC25A28 ZKSCAN8 REEP5 SCP2 CHRNE ITGA6 FIRRM ZIC1 SLC28A2 MTFR1L HLA-DRB5 ANKMY2 HMGA2 HAPLN1 SP5 LRRC70 CYB5D2 MTMR9 TUBB1 SAP130 SERAC1 GBP7 CTSZ ZNF473 RPN2 KIAA1586 HNRNPR G6PC1 GSTT2B CWC22 SLC39A1 C9orf43 KRT222 SMARCA2 RABIF HEATR1 ZNF154 FBXO5 INTS2 SRP68 ADGRF1 EZH1 NOL11 AMBP SCAMP4 RASIP1 SLC25A4 SERPINA6 LRPPRC TRMT6 ATF2 ANKIB1 PTPRB OIT3 TNRC6A C5orf58 IGF2BP1 OLA1 NEDD1 SGO2 CD4 PKM EMX1 CENPQ CSRP1 ACAN ACSL1 FEZ2 UBAP1L DECR1 CASP7 PNCK ZNF517 CCR8 MTHFS SMG8 CSE1L ADSL MEGF9 RAMP3 MCM8 BLM FLT4 RNF114 CHDH LIMS1 ZNF678 PLD6 CDKAL1 C18orf54 EIF2S2 TOMM6 MOB4 ETNPPL CD5L ASPRV1 USHBP1 RBKS COIL GLCE PWP1 STK26 PDIA6 LMO2 PRR11 TMEM82 FAM199X TMEM181 CD81 NFXL1 MRPS23 GATC UROS IGFBP7 MOV10L1 SLC1A4 NUP43 UQCRB SARM1 LSM14B PFKFB4 PRODH GDF7 MKKS ERC2 ANAPC7 ATP2B1 CRYBG1 TFRC PRG2 GIPC3 FUS KDR KDM1B FAAH2 MYCT1 BDH1 ZNF43 CSAG1 ADRB2 PLXNA3 EML5 NCKAP1 CCDC167 STX7 PLIN3 EEA1 VXN ACKR5 SLC6A11 MTCL1 ADRA1A CCDC138 SPAG7 ZNF713 TIMP3 EPC2 NEU1 ZIC4 COX6C ZFP1 PDCL3 COX7A2L CLYBL DCAF8L2 IDO2 ZZEF1 MRPL46 PTPN12 MTCH1 GPM6A PAK1IP1 ADGRA3 CNRIP1 CENPW LILRB5 CACYBP PPFIA4 AR POGK CALCR FZD4 CANT1 SNX14 MMRN2 DPP4 NSMCE4A ZNF763 MGAM2 TRIM33 BARD1 ARL4D CLEC14A CIDEB ZNF100 ALDH2 PUS7L NOMO3 CENATAC MIB1 REPS2 GPLD1 CCNH MGAT4A CRADD GRHPR ZNF75A CADM2 GSTT2 AGAP1 PIK3R3 TCF15 PAPSS1 GAR1 ATF1 INS-IGF2 TRIM37 PROSER1 MLKL MYBL2 IL11RA YTHDC2 ANXA6 NDUFS5 DYNC1I2 CYP26A1 SAV1 AURKA TRIM47 EYA1 MAL2 TRIB3 REG1A SHPK TGFBRAP1 PTPRG CDYL ACTN1 RIDA FARSB YIPF1 BAALC ZFP90 HAPLN4 PLEKHG1 BNIP5 RIOK1 ECM2 NEB KIFC1 RAMP2 FSIP2 BTBD3 TMEM47 LYSET COQ4 SLC29A1 VAMP2 KMO HAUS4 KNG1 SIRAL1 CYP4A11 IGSF23 ABAT CSTF2 TMCO6 DNAJC17 APPBP2 HK2 CRBN GALNT1 PSPH CEACAM19 CENPL GALNT16 CEP70 TCF3 VMA21 GINS1 SMCO3 ASPDH LEMD2 TMEM106A UNC5CL TNFRSF10B CPT2 LIN28B FDX1 CFHR2 TAF1A ACOT12 MRPL40 GORASP2 G2E3 BCL10 SOCS2 KHDRBS1 ABCA9 CSMD3 CYLD MTARC2 C1RL NXPH4 RNF41 ORM2 TMEM131L CXCL17 CBX7 PNO1 TGIF2LX G6PD SPRING1 EMCN PTPRK RNMT SLC9A6 HESX1 SLC7A2 GSTM2 KDELR1 XRCC2 TMEM80 GNPDA1 ERLEC1 DCAF11 RBP4 TSNAXIP1 EXOC2 PLCB1 CAPN11 SUMO2 TPRKB HPD MAGEE1 ANKFY1 RPP40 DPYS IVD PCDH12 ZC3H15 SLC27A2 NOL7 NR1I3 SLC17A5 ACAD11 TEX264 MAGI1 LDAH TMEM81 SLC52A3 LAMC3 TRAPPC12 KCNK17 UBA2 CCT6B PPP2R2D TBCC RAB26 HSD17B10 SLCO2A1 HEBP1 CACNA1E WDR45B PBX2 XDH ISOC1 TDRD10 NFIB DNHD1 MAP4K4 CEP55 CLEC2B APOLD1 HDAC2 RIMKLB ATG16L2 TRPV1 AUH UQCRC1 ZBTB38 GIMAP5 CCNYL1 PDHB MAP3K9 PPIL1 COL25A1 MOCS2 MTMR14 NFYA OGG1 FAM20A TDRKH TNFSF10 RNF135 GLS2 TMPRSS3 KLKB1 ELAC1 TBP NRBP1 CD164 HIBCH SLC39A6 KANSL1L TLR4 S100A10 RNF207 GNMT SHROOM3 IGFBP4 ANGPTL1 RHPN2 TRIM7 CFAP70 SART3 CHML SPTA1 TPM3 MAT1A CDO1 PRMT2 LCLAT1 CYP2C8 MAP4K3 ZNF431 ACBD4 SOX11 ATXN1 SLC22A23 UROC1 ST6GALNAC3 GIMAP7 BMX PCCA SEC23A NONO CSMD1 BCAP31 HIF1A SLC68A1 CD1D PSMD10 GGA3 FOSB PHF6 CHCHD10 GNPTAB PM20D2 UBAP2L PCMT1 AQP1 CRYGS THBD GPD2 VBP1 F7 ZNF92 ATP9A CSNK1G1 ZNF681 DAO ANGPTL3 ARFGAP2 MAGEC1 OPRPN PRPF40A TDP2 BRIX1 HSPA13 KCNN3 ZNF273 UBE2A EEF1E1 ATP5MC1 STC2 FXYD6 NEURL1B MCUR1 HPR HMGCS2 MRPS25 DERL3 CCT6A MZT1 DVL2 HSPH1 ABTB2 VCF1 ADRB1 XRN2 STAT5B CPEB3 MPDU1 UFSP2 SAA4 COL24A1 NAAA ARHGAP31 NUP93 PRADC1 ZNF449 TACR1 RAPGEF3 TSLIG3B ATIC UGT2B10 UTP20 C5orf34 ZNF239 KLHL36 PRDM7 ATP6V0D2 EHMT2 RBPMS NUDT7 EFNA3 AMD1 FAM24B CAND2 DLGAP5 ZNF664 PACSIN2 PARD3 ALDH5A1 LHPP EBF2 WDHD1 NOVA2 CPD MGMT PDLIM1 ANKH NMT1 TMEM150B MIPOL1 DNAH14 CDON KPNA3 ABCF1 NFATC1 DDX53 FIG4 GMFG CCL25 SORCS3 CBX1 HSP90B1 PON3 F12 FABP4 ERCC5 ACACB RCN2 RAD1 OTUD3 PEX11G SPATS2 TLCD4 ARL6IP6 GABARAPL1 GFOD1 FDCSP LILRA1 AKR1D1 TTLL4 BZW2 SAXO4 PTMA DR1 ADAMTS4 SLC35B2 DHODH P2RX4 TTC36 AIF1L ATPAF1 CACNB4 RETREG3 DOP1B GTF2IRD1 PLCG2 TEF SLC6A8 HINT3 CAMK2B MOSPD2 DMGDH GPRIN1 VPS26A BMAL1 POC1B-GALNT4 NHSL2 GTF2H3 SAT1 SMAP2 TECTA GIMAP8 SRL FAM110D ST3GAL1 SEC23B CBX4 FUCA2 HGD PLOD2 TXNDC9 IL27 CRYBG2 DSP RGS11 ACTL6A ITGA9 TSPAN8 GPAT4 TSN AADAT PTPN23 GAS2L3 PON1 SEC31B DLC1 CYP4A22 GLO1 MCM7 ZNF738 FAM178B FMO4 C6 ACP2 PPBP CDH5 PCDHA12 ZNF724 CA5A MASTL SUV39H2 MEA1 SERPINF2 TUBB KGD4 AMOTL1 SLC4A2 NECAB2 TRIT1 ZNF189 SLC25A21 ZNF322 AIRIM SEMA4G TOM1L2 JRKL APBB3 RNF43 METTL2A GABRG2 NUDT13 PJA1 TCP1 SLC44A4 BRMS1L SEMA4F C1S SUCO ADHFE1 SPAST DNAJC19 CCDC69 WDR7 HBB RDH16 H6PD EXOC5 FAT4 SEPSECS MRPL16 ESF1 ACO1 TUFT1 TTC39C MPZL1 FAM161B MAPRE2 CYB5A PCK1 TPPP2 SNRK SFXN2 CDKN1A NUDT6 PNPT1 C8A RPE CCDC25 GSN SYNJ2 ITIH4 SERPINF1 CCM2L SGPP1 CASQ2 FIGNL1 FERMT1 GIMAP1 TAT HTATSF1 TTC27 LYPD6 ZBTB2 C18orf32 CPLX1 MEX3A KPNA4 CLEC3B ENTREP1 MYOM2 GSTZ1 EML6 LRP6 BDH2 COL11A1 PDE1B PHOSPHO2 ORC5 ZBTB9 PARPBP NRN1 ECHDC2 UXS1 ACAA2 SRA1 ZBED2 TAF1B PXYLP1 PLGLB1 CCL20 HSD17B13 ZNF675 HAUS6 CLEC9A PNMA1 ZNF708 MAP3K21 EPHA4 AASS TMEM237 TEX10 FCN3 SMAD3 NCBP2 CYP4V2 BBS7 GFPT1 TMEM263 ZFP64 SPON2 STS VEZF1 UPB1 PRRC2A COL21A1 UTP18 STXBP4 USP45 HMGN4 SLC30A6 KIF2A TIMCC FANCE ARHGEF26 CLEC4G RGMA BRPF3 PLAG1 ALDH6A1 PSD SCN4A FAM220A RNF130 ZC2HC1A HMGCL PPP1CC PDLIM5 VARS1 PLGLB2 KLHL3 MED10 LGALSL NDUFAF1 PRP4K NAV1 COQ9 SSB ADGRF4 SOX12 TEK IL18R1 ZNF714 NHEJ1 BMP4 FOXRED2 RNF125 FJX1 KIF16B IGF2BP3 TOX3 MSRA TSKU PDE2A CSAD HP LCN12 TFF1 SUOX CORO1C JPT1 NUCLEOLIN FH TYRP1 MAGEA6 SP3 MCC HOMER2 POLR3C SRSF5 CUL4B CYYR1 TMOD1 R3HDM1 TSPO2 GNAI1 HJURP MRPL23 MASP1 DCAF7 GBP1 PSMD14 UPF3B ZNF697 METTL21A CCDC146 COQ10A ETFBKMT SSR1 RILPL2 IFI44 MTHFD1 OTC GABRA2 PCK2 TYRO3 SHROOM4 SARDH ERCC6L MAPRE1 DDT ZNF66 TMEFF1 WDR3 ACOX3 GTPBP2 JAM2 DENR F11 POLR3F NLRX1 RPRD1A ENO3 HTT ZNF676 SLC26A11 CYP8B1 TIE1 LIAT1 DGLUCY RTP4 GABPB1 CEMIP CAMK2N1 TCF4 ST6GALNAC5 MOB3C QSER1 ZFR BCAS1 GFRA2 PTTG1IP DSCC1 PCDHA1 UBE2N RPH3AL GPD1L KRT20 ACAT1 KATNA1 LRIG1 MORC4 BCAS4 RPGRIP1L ERMAP ZNF844 MCF2L TMEM203 GLT1D1 NCOA3 SMPD1 NRXN3 PIGU RAB32 PRKAG2 DNAJC10 RPAP3 FBP1 CMSS1 ALDH7A1 HPX APLNR ZNF28 MEX3D AMDHD1 NUP35 TMEM164 BUB1 EREG HILPDA IGSF1 PLA2G12B MACROD2 ZNF74 NELFE SLC44A2 SOX17 OTOA STARD3NL C8B HCCS SEC61G PLVAP CARD16 RBP7 CNTNAP4 CEBPZOS EZR A1BG SLC31A1 ZFPM2 SLC25A18 PAGE5 PIK3R4 MAD2L1 IKZF2 OMA1 POLR1G EPHX1 GPT2 CYP2B6 RMDN3 SLC10A1 SCIN P4HTM ARPC2 SOAT2 MBOAT1 MOCS3 C11orf65 APOA4 CBX8 PIMREG ENOPH1 TPRG1 FAM149A DKC1 KLRF1 SNAPC1 ZNF132 GAD1 SSUH2 LRRC34 CPNE1 SOHLH2 F9 KDM4C RFPL4B LRRC1 FBXO7 SDHD ZBTB7C ZFAND3 SIRT3 NGF TFF2 TTC39A LSM2 DHTKD1 ITPRIP GIGYF2 VDAC3 ERO1A ZHX3 CYP17A1 NMRK1 SENP1 CENPC TMEM65 STIP1 SORBS3 YWHAB USP14 DIPK2B UBE2O GTF2IRD2 DEPDC7 SCYL2 CDC42EP4 EVA1C ZNF142 FGGY ST3GAL6 C1orf50 DNASE1L3 CIP2A HSPD1 BTNL9 E2F5 MKRN3 CPS1 AFF2 ALDOB ANKEF1 CLIC1 COX7B2 SLC5A12 GALM FANCB RER1 CD300LG VPS35 EPHX2 CKAP4 ZKSCAN3 CBR4 CCT5 DDIAS ABHD18 CDH12 ALAD ACVR1 SIDT2 MSANTD3 SORCS1 GCDH PRMT9 AOPEP GSTCD NDUFB1 MAGEC3 BTBD7 ILF2 LMNB2 AGMO KHSRP TRIP13 LTC4S GCGR DGKB AKR7A3 TK2 EFCC1 CHORDC1 NOTCH4 ARL4A ASS1 CHMP4C NUP205 MED11 ANAPC1 ADGRG7 GOT1 PKIG UNK CLEC4M TSPAN18 POF1B AGPS ADH1A HNRNPLL ECHS1 GLYAT CLN8 TMEM129 CHODL UBAP2 MTARC1 CDA PHYKPL SLC30A4 TMEM14C DBT ERG SLC27A5 ANG GIMAP2 SEMA3E PARD6B NLRP11 FAM162B MED23 GUCY2C ISX PLEKHA8 ABHD14B ATXN2 RIMS2 WBP1L JADE3 STAU1 MAGEA3 MTPN ARPIN-AP3S2 SAMTOR CDH23 OLFM3 JARID2 CSDC2 HMGA1 C1R CLEC2L ZNF704 LIG4 SMIM30 PKP3 NARS1 PAGE2B CCDC93 APOC3 MRPL32 URI1 C17orf107 YAP1 HSP90AB1 HSF2BP STARD5 STXBP5 RRP8 GYS2 PHIP C22orf39 DCAF4L2 SELP FAXDC2 ARHGEF9 DDB2 KCTD7 RFLNB DDX27 ENG HTR2C LDHD DPH3 BOC WASF1 STK38 TMEM175 FETUB COL4A4 ORC4 FBXO30 CDC42EP3 DYSF KLHL31 PHYHD1 SPATA31D1 SUGCT FAM107A DLG5 ZNF34 DRP2 MYO3B BYSL MGST2 ARHGEF7 ETFDH KIF5A SURF1 BUD23 MMD IKBIP ZNF184 CYP2A6 PIPOX CTNNA3 BCORL1 NUP62 CDC42 RFESD ACTR6 SLC29A2 AMY2B TRIM24 SPATS2L E2F3 CYP2U1 CDH9 INPP5K RXRA CDNF LATS1 STX1B SCML4 RAI2 REG1B DBF4 CHMP7 TAPT1 ANKRD24 NDUFS3 TMA16 BPIFB1 INPP5B DNAJC25 BAG1 CLDN18 POLDIP2 CX3CR1 TMEM273 EPHA10 WDR62 FBXO45 LRMDA ZMYND8 BAZ1B UGT2B15 GIMAP6 WNT3 PTK2B TOMM34 DPY19L2 VRK2 SRSF3 RDH5 CAP2 ACAD10 CENPA AFTPH SLC39A7 IKBKB TLK2 ZBTB12 GLYATL1 ESAM MDC1 CHAD RGCC SLC13A5 VPS35L NRAS HADH CAT FMNL2 AACS GMDS RNF128 GALNT14 HHIPL2 MROH8 UBE2I SEC14L2 KALRN ANLN ZMAT3 CNR1 MATN3 SAR1B HTD2 TBC1D2B XPOT SGTB LRRC28 SF3B4 MAGEB2 TNFSF14 MAOB LDB2 DEPDC1B SEZ6L2 PKIB LIMK1 EPS8L3 CSNK2A1 HEATR6 ZNF521 AGXT NINL HNRNPA3 FAM110C RALA APAF1 VSIG1 TAL1 ARHGEF15 PIGT TICRR ADCY4 TMPRSS15 TBX4 SMAP1 SPOCK1 RBM3 SMYD5 ETFRF1 KCNJ8 PRIM2 PGC SMIM19 RCAN1 MASP2 PSD3 TMPRSS6 GBP4 NDRG2 FN1 SPATA17 DYRK2 DKK1 ORM1 NIT2 FBL WDSUB1 DSG2 EMP1 ENOX2 XPO5 MS4A8 INTS10 TXNRD3 POU3F2 TUBD1 TLDC2 BMERB1 RNF152 C12orf56 TMEM88 SDS TMEM131 FBXW8 SLC51A MAN1A1 CEP72 TMEM169 RSAD1 GPR4 MCEE MRPS10 EBF3 SULT1C2 VEGFC PUS7 ZUP1 CAPN6 CAVIN2 PDE7B ALDH1A1 SPC25 HPGD ELP6 AMT CALU ZNF540 FRMD1 ZIC5 NUP107 ACMSD MRPL35 ADGRL4 AMMECR1 SNRPB2 PRR19 ATP10B NRBP2 TWF1 PIGV SYNE1 VEZT INTS8 YWHAG TPD52 MTHFD1L GNAS B2M NPIPB15 MT1M PCNX4 GSTK1 CT55 GPR35 INCENP NUDT16 PIGC EIF4E3 COX11 CUL3 ATP1A1 CRHBP HMCN2 RPF2 GNG11 SPDYC FAM186B CA2 HSDL1 PLPPR1 SFN SPATA2 RAB10 QDPR ALDH18A1 CNOT11 RGN ZBED8 KPNA2 ULK2 SNRNP27 ATP5PO PPEF1 MEF2C ELK1 KANK3 TBC1D20 ABHD15 DARS1 ZNF85 DRC10 TIPRL C8orf82 EDNRB ATP8B4 PTGFRN RAE1 CBLN1 INSIG1 ROBO4 RAB23 TTK ACTR2 LYSMD2 CREB3L2 MEX3C NAGLU FYN CBS NUP153 FNBP1L LRRFIP2 IL33R TMEM117 MOGAT2 AGFG1 TULP4 PIN4 WDR46 BLOC1S5 MPDZ CDC37L1 DHRS3 SRPK1 POLR2D RNF170 STN1 SUPT4H1 SOCS5 NAXD RNF34 FRG1 MCCC2 MAGEA12 RCL1 GATD3 SULT1A1 CTH PDK1 GNA14 APOL1 TRIM28 TUBB2A ACAA1 KRT12 CENPI CYP11A1 NAT1 TMC5 PTPDC1 STEAP4 TMEM87B TRIM27 MRFAP1 SLC44A3 VIL1 MRPL50 TLR3 ITPKB MAGEC2 SLC4A5 BHMT DROSHA CCT7 HLX NAA11 GNA13 CD34 PXMP2 CGRRF1 NOP56 DCAF8 RECK RBL2 TUBA3E SEC14L3 APOC4 CLEC1A DNER SNRPC N4BP2L1 MRFAP1L1 RNF8 ACADVL GSTO1 EGFLAM NFYB COG6 SLC38A6 BPTF ZNF280C DEPDC5 FKBP15 TFCP2L1 GTPBP4 ST6GALNAC6 BCL9 ALPL ADAMTS1 VTA1 MOSPD1 RPL7L1 RNF17 IGF2R ZNF480 BCL6B ZNF318 RTKN MRS2 COX7B METTL5 ZNF716 TBL2 R3HCC1 PLEKHH1 MBOAT7 FAN1 ERV3-1 TM9SF4 MAGEA10 MTFR2 CRTAC1 MLYCD ALAS1 ATOSA LIN9 TMEM267 DHX58 METTL15 CHD1L PHKA1 HINT2 GMFB KIF23 CPED1 SORBS2 HLA-DRB1 ZSCAN31 SPINK4 UNC5D GLOD5 CD99L2 APOC2 ERVMER34-1 GRAMD1C SMARCAL1 ANXA10 CALCA OAZ2 DOCK5 CCT4 PANK1 TESK2 EPB41L4A RASGRF2 ZNF253 SH2D1B SLC39A10 LONP2 MED20 FABP6 PJVK TCP10L SLC25A20 DUSP11 EPHB2 RFC3 MAP3K7 TEAD3 ECT2 HTR1D

Column: 41467_2020_20171_MOESM4_ESM.xlsx-Figure_5d_Suppl_Fig_9a-Unnamed_1
Genes (1683): AMT GIMAP2 SLC6A11 TEX10 ATP6V0D2 ACSL1 MOGAT2 FZD4 AMBP TIMP3 SAT1 PPFIA4 RFPL4B HSP90AB1 MYO18A CCL23 SLC25A4 TMEM237 ST3GAL6 GBP4 EIF4E3 SCIN FDX1 DOK5 RACGAP1 PSMD10 PSPH TUFT1 ADGRA3 ORC5 CRADD USHBP1 RGCC TRIM33 ZBED8 EBF3 SGO2 SF3B4 SEC61G ZNF280C HSPD1 DNER MOSPD2 ADAMTS4 DKC1 MORC4 EPS8L3 SCN4A ADAMTS1 ANKFY1 CNRIP1 DVL2 TESK2 CYP4V2 ZNF480 ACTR2 HLA-DRB1 C1RL CYB5D2 GALNT14 INTS2 METTL2A TOX3 CYP2U1 EMCN SNX14 AMD1 SULT1A1 SLC51A C18orf32 TTC27 RIDA SLC29A1 ZNF184 HBB CDC42EP4 SNRPB2 PAPSS1 HMGA2 UROC1 PLGLB2 SENP1 C5orf34 PHF6 SLC5A12 PWP1 SHROOM4 CCNH ZBTB7C ADGRL4 MGST2 MRPL42 DBF4 BLOC1S5 ATF1 RMDN3 RAMP3 EEA1 NFYB FH PRADC1 EXOC3L2 PCK2 MAD2L1 RFESD CRHBP SURF1 VIL1 LATS1 ZNF675 VEGFC ALAS1 FIG4 ARHGEF7 TCP1 PAK1IP1 DAO CBX8 GAD1 EPHA10 NHSL2 SOX17 NRAS METTL21A PIK3R3 CLEC1A EPHX1 TMEM181 TMEM81 TEX264 NGF TAF1A MYO3B FETUB GABRG2 SLCO2A1 XDH SLC25A21 ZMAT3 CCDC69 SMAD3 MRPL32 VTA1 UTP20 TTLL4 SDS STAU1 LYPD6 MYCT1 ATIC XPO5 SLC25A20 LYSMD2 BTBD3 ZNF713 SOHLH2 LILRA1 NELFE ESAM CIDEB TBX4 NAT1 TM7SF3 ATP5PO KLHL36 RCAN1 PPP1CC SP5 VAMP2 SAA4 CASP7 HTT MT-CO3 SERPINF1 C1orf50 MSRA DYRK2 DR1 BYSL UBAP2 ERG HMCN2 HSF2BP ACVR1 CLN8 NOVA2 DLG5 GSTM2 BMERB1 MTCH1 H6PD ZFAND3 TWF1 SSUH2 NMRK1 BPTF HEATR1 USP27X HNRNPLL ARHGAP31 EML6 CCT4 CYP17A1 HCCS CEP55 LGALSL STIP1 IVD KTN1 KANK3 SLC10A1 C12orf56 PKM TOMM34 SLC25A18 KCNN3 DDOST RNF170 HIF1A RDH16 IGF2BP3 NMT1 PLD6 TPTE CYP4A22 TPPP2 CPED1 AGAP1 MDC1 COX7B2 TBC1D2B TPD52 XPOT GPD2 IKBIP ELAC1 CSMD1 SIRAL1 TDRKH RNF125 PIGU CD4 SLC17A5 KPNA2 PRKAG2 DLGAP5 GTF2IRD1 ZIC1 GYS2 MAGEC3 MEGF9 PLA2G12B ZFR HMGN4 NOP56 GJA5 RNF135 NUGGC NHEJ1 DNAJC17 MOCS2 CBR4 CDKN1A ITGA6 HK2 ZNF100 HTATSF1 SOCS5 YTHDC2 MKKS B2M MAPRE2 IGFBP4 ZNF676 CAT FDCSP CD2AP ARFGAP2 CALU ANKRD27 KLHL3 MAGEA10 SOAT2 SLC31A1 ADGRF4 ACKR5 TMEM131L PNMA1 SMAP2 SLC27A2 KHSRP ANXA10 RASGRF2 CBX1 AKR1D1 ELP6 ADGRG7 CTSZ CX3CR1 BRIX1 MCEE EPB41L4A GFOD2 IFI44 ZNF142 SAMTOR ETFRF1 TULP4 RRAGC GSTT2 KGD4 TIE1 GTPBP4 GNA13 TMEM131 DDHD1 ENG BTBD7 C8orf82 PTPN23 RXRA MBOAT1 CLEC4G KLRF1 INS-IGF2 CLEC4M SMYD5 SLC39A6 LRRC34 STX7 GALNT1 FIGNL1 ADHFE1 CAMK2N1 NUP107 MACROD2 BDH1 GIMAP7 PALM2AKAP2 KCNJ8 PHKA1 UNK CDYL LRP6 TRIM28 CD1D CBS RBP4 RTP4 RFLNB NDUFB8 TAPT1 VARS1 TRMT6 TMEM203 DSG2 ZFP1 WDR62 ZNF66 GALNT15 CEP72 PKIG ATP9A RNF114 ZNF664 SLC6A8 CCDC138 ENOPH1 DRC10 TMPRSS3 HTR1D CAP2 PANK1 PHIP MAGEA12 HAUS6 PTMA VEZT SERPINF2 COQ4 GLO1 RNMT ZNF714 ZNF154 TMPRSS6 E2F3 CRBN LMNB2 PUS7L BMP4 COQ9 DEPDC7 SCML4 HSDL1 IL33R GDF7 BCL6B SHROOM3 HPX KRT12 NAAA KLHL23 CCT7 SIDT2 F12 TUBB GCGR RSAD1 TSN CA5A RIOK1 DSCC1 ACACB CDO1 POGK SLC44A3 ANKIB1 ZNF85 AASS ALAD MEA1 DARS1 HEATR6 PTPDC1 NOL11 CTH PLXNA3 URI1 ATP1A1 ALDH1A1 ENTREP1 UGT2B15 ATF2 FEZ2 MAGEB2 HOMER2 MGAT4A CHAD GLS2 TTC39A HJURP DGKB CYYR1 CD164 LIMS1 HESX1 HMGA1 COL21A1 ZNF253 ACAN SRPK1 DHTKD1 NIT2 DHX58 TEK DCAF4L2 RPP14 FAM24B ZNF704 IGF2R CLEC9A TMCO6 ADRA2B TNRC6A CCT5 TIMCC HP FAM133A SGPP1 NOMO3 BCAS4 REEP5 STK38 KMO EVA1C KIF5A USP45 SEMA3E SUGCT TRIM22 MED11 SLC38A6 LIAT1 NOTCH4 CD81 PPP2R2D F11 C8B SPOCK1 PTPRK SSR1 TMEM82 UPB1 GPLD1 NLRP11 TEAD3 MMD PPIL1 ACMSD EXOC2 SAXO4 ACTR6 CSDC2 GPRIN1 HEBP1 RBP5 ST3GAL1 DLC1 AGMO ARL4D MTHFS IDO2 MRFAP1 MATN3 SNRNP27 MZT1 SGTB ZNF763 F7 HPGD TPRKB TMEFF1 TMEM65 FAN1 CALCA RNF17 NAGLU HGD NUP43 PRIM2 DOCK5 TXNRD3 ADSL PRODH VRK2 RPGRIP1L MAP4K3 NDUFS3 ZIC5 CCL20 PSMD14 KDELR1 ARHGEF9 PRPF40A LRPPRC FBXO45 MOB3C TMC5 HPD LRRC1 GSTK1 ZSCAN31 ZNF521 NAA11 ANLN ATP10B GMFG OMA1 SUV39H2 FAAH2 BDH2 VXN CYP2B6 DPYS DSP ERCC6L CHORDC1 RNF34 TMEM80 UBE2A TTK FAM110C GFPT1 CUL4B CAMK2B TTC36 ZIC4 COIL LMO2 SART3 RPP40 FNBP1L XRN2 EPC2 STS RNF130 GSTCD FAM110D AFTPH ADRB2 MAN1A1 ZNF189 OTOA AURKA F9 MTPN GBP1 IGSF1 COX7A2L MRPS10 ORM2 CBX7 GALM PCCA MED20 RABIF TSPO2 LCLAT1 RAPGEF3 IKZF2 FAM199X FAM149A ITIH4 TCF15 EPHX2 RPL7L1 COL4A4 USP14 ITGA9 DENR BAZ1B ARHGEF15 ZKSCAN3 KIFC1 PIGC DNAH14 SCP2 TMEM106A ZNF43 CHODL CORO1C RDH5 HADH MAOB PRR11 ASPRV1 OLA1 TLK2 ZUP1 CHMP4C BUB1 ZNF724 SEZ6L2 ABHD14B C22orf39 ATG16L2 GABARAPL1 LIG4 BLM NECAB2 SH2D1B ARHGEF26 ERMAP TECTA POLR2D UNC5CL AMOTL1 PLEKHH1 TBC1D20 EHMT2 BNIP5 LYSET NINL GRHPR OTUD3 FLT4 SPC25 FBXO5 ANXA6 XRCC2 HLX GOT1 HHIPL2 ACAD10 CSNK2A1 ACP2 UQCRB WBP1L TPM3 MIB1 CDH9 TRIM7 SLC30A4 COL11A1 HINT3 PJA1 WDR46 CHRNE ZFP90 SULT1C2 CAPN11 NFXL1 ABHD18 SARM1 STARD5 MTFR2 A1BG CCR8 SLC4A2 TK2 ZBTB2 DERL3 LRRC28 ANG GAGE1 CDK19 TICRR GMDS SERPINC1 UBAP2L METTL5 NCKAP1 MEX3A ZC3H15 SARAF ABAT C1R GNA14 AFF2 CENPQ SMARCAL1 AQP1 BBS7 ENO3 PON3 HDAC2 TEF RBP7 CSTF2 CEACAM19 KPNA4 WDR7 EPHB2 TMEM14C FBXO30 CPT2 APOC4 MT-ND4L CLEC3B CHML CACYBP GAR1 ZZEF1 DUSP11 FUS ATXN2 ATPAF1 UQCRC1 CHD1L GLYATL1 PDCL3 FRMD1 CDC37L1 ZNF34 TBP KIF16B ZKSCAN8 TAF1B TMEM273 ALDOB PLCG2 UXS1 ZNF239 MYBL2 TYRP1 C8A NUP153 SUCO FBXW8 LCN12 HSD17B10 SCYL2 TIPRL MT1M ZNF697 LHPP PFKFB4 P2RX4 DEPDC5 TNFSF10 MT-ATP6 C1S OTC EML5 TACR1 FXYD6 SAV1 REPS2 GNG11 TUBA3E CCDC93 MCUR1 NDUFS5 HSF2 UGT2B10 GUCY2C CALCR SMIM30 CNTNAP4 LIMK1 H2AC17 RAI2 PKIB MAPRE1 SLC52A3 CD5L NXPH4 SMAP1 UPF3B ABTB2 AUH KDM1B COX6C SRL ISOC1 NOMO2 GPR4 ERVMER34-1 PARD6B RTKN NRBP2 TOM1L2 NUDT16 PNPT1 RCN2 MAGEE1 ALDH18A1 NOL7 TUBB1 CNR1 DPY19L2 GNMT MRPL35 HSD17B13 MEI4 ITPKB ARPC2 SUPT4H1 GIMAP1 TMEM88 FAT4 NRXN3 TUBD1 LIX1L NPIPB15 RETREG3 FOXP4 TM9SF4 PTPN12 ZNF229 EZH1 COX11 FAM220A ZNF844 GIN1 ORM1 RBM3 APPBP2 LSM2 EEF1E1 CYLD TPRG1 UNC5D RAE1 DNHD1 PDK1 RNF152 RBPMS TRIT1 UROS GNAI1 CPNE1 GNPDA1 C6orf120 EBF2 PIN4 RNF8 SLC22A23 CYP2C8 YWHAG FGD5 PDE7B SIRT3 TFRC ZNF318 RAD1 MLKL ANAPC1 ARL6IP6 SEC14L3 GPAT4 QSER1 CCT6B CLYBL CSAG1 GGA3 ATXN1 RTP3 APOLD1 CDA C8orf58 GLOD5 PDIA6 PRR19 CRYBG2 UTP18 SLC39A7 JAM2 CENPI CANT1 PLEKHA8 MOCS3 MAGEA6 AOPEP MCM8 ANGPTL3 NCBP2 MT-ND6 SPDYC QDPR WDSUB1 RGN RNF43 GAS2L3 DGLUCY GTPBP2 SORBS3 SPAST RCL1 NEU1 SLC39A1 TFF1 SHPK ECM2 TUBB2A TFF2 BPIFB1 ECT2 FAM178B TRIM54 CSAD MOV10L1 TAT CCL14 E2F5 ACBD4 TAL1 ZNF517 SLC35B2 SPON2 ZNF28 EIF2S2 FMNL2 WASF1 CRTAC1 PJVK CCDC167 EPHA4 ACOT12 FANCB ZBTB38 MRFAP1L1 INTS8 C9orf43 PLEKHG1 SMARCA2 FOXRED2 ZNF449 LRIG1 CACNB4 PLGLB1 ACADVL MAGEA3 BMI1 NEURL1B ANKMY2 TOMM6 IKBKB RPE SMPD1 PPARGC1B PGC LDHD OPRPN ZNF678 SAR1B SARDH HINT2 NR1I3 CENPA ATP5MC1 GPM6A HNRNPA3 GIMAP6 INPP5B TNFRSF10B GIMAP8 IGSF23 ERC2 FAXDC2 MTMR9 CDON ETFBKMT DCAF8L2 PDHB ARHGAP23 ILF2 LDAH MRPS23 GPD1L ALDH2 NSMCE4A ANKEF1 ZFPM2 STN1 CTNNA3 PXYLP1 ARPIN-AP3S2 TRIM47 GLT1D1 DIPK2B JPT1 SLC25A28 ADRB1 MKRN3 MASP1 NONO KCTD7 RPH3AL GCDH PIGV MEX3D POC1B-GALNT4 MYOM2 INSIG1 PIPOX VDAC3 BARD1 ZNF681 ALDH6A1 KDM4C SLC4A5 C18orf54 SUMO2 MRPL23 MSANTD3 MMRN2 CAPN6 TCP10L ST6GALNAC6 SSB DNASE1L3 EREG AR YWHAB NAXD LRMDA PAGE2B SPINK4 ETFDH SLC39A10 ZNF75A UBA7 PRG2 STXBP4 PTGES3 ACAA1 PTK2B FAM161B COG6 BTNL9 PSD FGGY ITPRIP KANSL1L KLHL31 MRPL50 POU3F2 RRP8 TRIM27 PLIN3 TGFBRAP1 SFXN2 TLCD4 SLC7A2 S100A10 KDR KIAA1586 SEMA4F CAVIN2 SNAPC1 POLR3C ADH1A PRRC2A GINS1 CSE1L CDC42EP3 BMAL1 PCDHA1 EFCC1 STAT5B AGXT SELP NARS1 PCMT1 ANKH MTMR14 CT55 PNO1 PTTG1IP TLDC2 RER1 GIMAP5 STC2 GMFB SEC31B MAP3K21 CLEC2B PSD3 DDB2 RPRD1A RNF41 SYNJ2 SEC23B GTF2H3 G2E3 ISX CYP4A11 STK26 CENPW ERO1A MAP4K4 PKP3 CCNYL1 MEX3C HSPA13 KIF23 G6PD SPTA1 ACAA2 MAGEC2 NUP35 JRKL CFAP70 ACTL6A PTGFRN UBE2I CYP11A1 CARD16 VBP1 CASQ2 MCF2L CDC42 ZNF431 CUL3 POLDIP2 FMO4 SEPSECS LONP2 CA2 TRIM24 CLEC14A C11orf65 BRPF3 PCK1 MTCL1 FRG1 FAM227B YIPF1 MRPS25 ST6GALNAC3 ELK1 PLVAP ATP8B4 TRPV1 APBB3 GFRA2 LSM14B DOP1B MCM7 STX1B DNAJC10 MT-CO2 APOA4 GPR35 LRRFIP2 TSPAN18 CDH23 MOB4 RECK AKR7A3 CHDH CLIC1 LIN28B HSPH1 RPAP3 CLDN18 DYNC1I2 COL24A1 STXBP5 GIPC3 HILPDA NFIB HTR2C BZW2 LEMD2 GRAMD1C PRMT2 ZNF273 ASPDH HPR ACAD11 RIMKLB ATOSA APOC3 CWC22 HSP90B1 WDR45B ENOX2 PIK3R4 CEP70 NDUFB1 BOC BMX SORCS1 MBOAT7 WDHD1 KATNA1 WDR3 DMGDH HMGCL SPATA17 CPS1 THBD MT-ND5 DNAJC25 COQ10A DCTN1 PRP4K RBKS LAMC3 SLC1A4 LDB2 TLR3 TUBB2B MPDZ IL18R1 ABHD15 KLKB1 TMEM175 CSMD3 EZR AGPS AMY2B COL25A1 PAGE1 SOCS2 ALPL FOSB LTC4S TDP2 GSTO1 C6 TNFSF14 KNG1 PDLIM5 MT-CO1 SLC9A6 PCDH12 DHRS3 RGS11 PRMT9 TRAPPC12 MT-ND3 FUCA2 GLYAT NAV1 BCAP31 CDKAL1 PTPRG COX7B ZC2HC1A CPEB3 TYRO3 RAB10 KALRN SMIM19 HAUS4 CD99L2 DCAF11 POLR3F SLC44A2 RIMS2 MPZL1 WNT3 ACOX3 PIMREG DEPDC1B MCCC2 DECR1 PDLIM1 NUP62 RPF2 ULK2 SPATA2 ZFP64 BRMS1L DPH3 NDRG2 CYP26A1 SPATA31D1 MED23 TSPAN8 SEC14L2 ARL1 ANKRD24 SNRK SLC30A6 FABP4 KCNK17 ALDH7A1 MAT1A PARD3 IGF2BP1 IGFBP7 CD300LG NFYA CCL25 C17orf107 BAALC INPP5K MRPL16 MASP2 TLR4 TCF3 VCF1 OIT3 PUS7 ANAPC7 SEMA4G VPS26A UGT1A10 SOX12 PHYKPL NUDT13 IL27 RAB32 CEMIP ADGRF1 TMEM150B TRIB3 SERAC1 PAGE5 ERLEC1 JARID2 LRRC70 SLC5A3 MAP3K9 NUDT6 FCN3 FSIP2 CPLX1 ADCY4 INTS10 OGG1 CCT6A POF1B IL11RA CXCL17 PON1 NRBP1 RALA C5orf58 SEC23A GATD3 ZNF738 PLPPR1 NDUFAF1 CHMP7 MAGEC1 ERV3-1 SOX11 GATC TMPRSS15 CBLN1 MRPL46 GALNT16 PHOSPHO2 TMEM164 GTF2IRD2 CD34 HNRNPR LILRB5 FBXO7 PHYHD1 GFOD1 ECHDC2 R3HDM1 ST6GALNAC5 DDIAS TMEM169 EMX1 N4BP2L1 FERMT1 SPATS2L VPS35L CORIN ACAT1 SPATS2 RAB26 EGFLAM SORBS2 JADE3 TBL2 SERPINA6 ABCA9 PXMP2 VEZF1 MMACHC CMSS1 PPEF1 GBP7 MAL2 DDX27 GSN ASS1 GNAS NUDT7 FYN CRYGS AGFG1 PM20D2 BCL10 RGMA ZHX3 DNAJC19 TTC39C SDHD REG1A ZNF473 NEB DKK1 FAM20A ECHS1 PLOD2 DCAF8 ACO1 RASIP1 TMOD1 GORASP2 CDH5 TMEM117 HAPLN4 SMG8 AADAT FAM107A CYP2A6 BCORL1 ZNF74 CDNF R3HCC1 RHPN2 DYSF KRT222 ZNF117 DRP2 NEDD1 SNRPC CADM2 RNF207 AMMECR1 SCAMP4 RBL2 DPP4 NLRX1 BCAS1 NCOA3 ESF1 ETNPPL REG1B TRIP13 ZBTB12 APOC2 ZNF92 PBX2 TMEM87B RILPL2 CENPL MRPL40 MAGI1 TGIF2LX SLC26A11 ALDH5A1 APLNR SRSF5 SUOX OLFM3 MTHFD1L SLC44A4 PACSIN2 ZMYND8 EMP1 CPD ERCC5 GABRA2 UBE2O AIF1L PCNX4 HLA-DRB5 PNCK TSKU MS4A8 MROH8 CHCHD10 ADRA1A CYB5A BHMT CKAP4 SPRING1 TMEM263 PROSER1 MED10 SFN FAM186B TBCC STEAP4 MIPOL1 UFSP2 PTPRB SP3 RAB23 FARSB RNF128 MLYCD DBT KIF2A PDE1B EYA1 GSTT2B MT-ND4 SYNE1 GLCE METTL15 ZBED2 BAG1 MPDU1 BUD23 NRN1 CCM2L AACS PEX11G AIRIM MRS2 NUP205 GABPB1 GABRA3 FBP1 SLC28A2 APAF1 FBL UBA2 SRSF3 CDH12 SAP130 ZBTB9 ARL4A FABP6 NUCLEOLIN FN1 TDRD10 VPS35 TRIM37 TSNAXIP1 MGMT RFC3 PLAG1 BCL9 UBAP1L ABCF1 EXOC5 STARD3NL FKBP15 ZNF540 CSNK1G1 ZNF716 RPN2 MAP3K7 ATP2B1 CCDC146 PRKCH ACTN1 TSLIG3B RAMP2 SRA1 CENATAC CCL16 TXNDC9 DHODH MASTL SLC68A1 PSMB7 SLC29A2 ZNF322 GSTZ1 PARPBP KHDRBS1 KIF13A CIP2A CFHR2 VSIG1 CGRRF1 G6PC1 HMGCS2 TFCP2L1 CENPC VMA21 EDNRB GPT2 CNOT11 SLC13A5 FJX1 TMEM47 CBX4 MCC TMA16 ZNF132 APOL1 SPAG7 AMDHD1 DROSHA TMEM129 DRD1 PDE2A PPBP PRDM7 SLC27A5 TCF4 GNPTAB CAND2 CCDC25 DDT UBE2N P4HTM CSRP1 CYP8B1 NUP93 CREB3L2 FAM162B YAP1 ZNF708 GIGYF2 HAPLN1 ROBO4 CLEC2L LIN9 SRP68 MTHFD1 NFATC1 DDX53 INCENP KRT20 PCDHA12 OAZ2 ANGPTL1 ORC4 HIBCH PPP4R3B PIGT FIRRM KPNA3 DCAF7 SORCS3 MOSPD1 SMCO3 FANCE POLR1G TMEM267 MEF2C EFNA3 PLCB1 MARCKS CACNA1E MTFR1L
